Paper: PMC11816413
Source: Rummagene, which extracts columns of genes from supplementary tables. Genes are given as human symbols even where the study used another organism, and not in the table's order.

Column: bmjph-2-1.nxml-Table_4-Items_1; bmjph-2-1.nxml-Table_6-Items_1
Genes (11): C3, C7, ACKR2, DIO2, C5, UBA7, CENPX, C6, C4A, MAB21L3, C2

Column: bmjph-2-1.nxml-Table_5-Items_1
Genes (9): PLEKHM1, NDUFA2, C7, C6, C3, CD80, C2, C4A, C5
